Paper: PMC12441128 (part 3 of 3)
Gene lists read by software from the paper's tables and supplementary files (Rummagene). Names were converted to human gene symbols, whatever the organism studied; row order is not kept.

Column: 42003_2025_8799_MOESM4_ESM.xlsx-Fig_3-Unnamed_58
Genes (735): LAIR1 LUM RSPO1 KRT6C ETS1 CD68 YBX3 TNFAIP6 ACVRL1 IL20RA IL34 CUZD1 EPHB2 COL3A1 FLT3LG CD70 RPL37 CALD1 XBP1 FN1 IL24 FAS IL32 RARB MRC2 IL17RB SNAI1 MYH11 IL12B CD209 JUNB MMP19 S100B AGR2 TNFSF9 IL7 CCR10 SMAD3 BAG3 ITGAV KRT18 APOD SERPINA3 MT1X SERPINA1 LMNA SRC CCL21 ITGA3 DUSP1 WNT9A HILPDA TNFRSF9 CCL3 HCAR3 MMP2 MXRA8 BST2 BMP7 NDRG1 BECN1 RAC2 CXCR6 MET JAK2 TGFB3 DMBT1 FOXF1 CD59 COL17A1 ACVR1B EPHA2 SLC2A4 GDF6 KRT17 ICOS TTR IL1A TLR3 COL21A1 CXCL2 APOA1 NRG4 POU5F1 PROKR1 VEGFB ITGAX TGFBR1 SPP1 IL6ST FKBP11 MMP10 BBLN FGF18 LAG3 IL1RAP SEC23A CD14 IGFBP6 OASL COL18A1 TGFBR2 ANGPT1 CCL13 PHLDA2 AHI1 IL1R1 CCL4L2 EGFR HLA-C MZB1 ITGA5 FPR1 GAS6 PTGS1 FOXP3 ELANE CXCL6 CXCL16 GPBAR1 IGF2 IL16 TNFSF14 ANXA4 HLA-DRB1 MAPK13 KRT24 IL6R CD28 TPSAB1 TLR8 PECAM1 TFEB KLRK1 SLPI CD47 ANXA1 ADGRE5 MYC TNFSF15 ICOSLG TAGLN IL2RG TCL1A PARP1 BAX IGFBP7 CXCL3 STAT6 VEGFA IFNGR1 INSR CRIP1 BTG1 IFNL3 RARG KRT10 TSC22D1 OAS1 SPRY2 AKT1 S100A8 TNFRSF18 CFD CHEK1 RGCC CSF3R CLDN4 CLEC12A TM4SF1 ACTG2 COL27A1 IL13RA1 CALM1 BRCA1 LY6D BGN C5AR2 PTGES3 PPARD CD5L CDKN1A HSPA1A AREG TNFRSF10B ITGB1 ITGB8 SPOCK2 CIITA ARHGDIB LAMP2 G6PD HTT PNOC UBE2C COL6A1 KRAS CCL28 SOD2 IL2RA KLF2 CD81 VSIR RARRES1 LEFTY1 IFNL2 VWF CPB1 CCL26 TNFRSF1A HPGDS KRT6B DLL1 HIF1A MMP7 TPM2 DDC ATM INHBA CXCL5 LY75 CSF2RB CD2 CASP3 TP53 FYB1 IGFBP3 TNFRSF10D COL1A1 RARRES2 HLA-A LMTK1 MYL9 MS4A4A FASN CLEC4D ACTA2 CLEC14A RBPJ CD44 TPM1 COL4A1 RGS1 IL18 BMP1 TNFRSF14 COL12A1 FGF9 HSD17B2 TUBB DNTT PF4 LGALS1 COL1A2 FFAR4 ARF1 PTGS2 WNT7B ATG12 ADGRG1 CD84 PTTG1 CD274 SMAD2 SAT1 ETV4 ITGA2 COL14A1 SIGIRR ADGRB3 CLU CD3E GLUL IL33R CXCL17 EFNA5 AR IL33 STAT1 FGF12 CHI3L1 ADGRL1 CD300A TWIST1 CSF2 DDR1 ACE OLFM4 HSPB1 CFLAR ATG10 IGFBP5 WNT11 PSAP RGS2 RUNX3 HLA-DPA1 OAS2 IER3 VIM MGP TLR2 PPBP S100A10 CLEC4A QRFPR DCN TUBB4B LIF PTK6 CIDEA XCL1 CCL19 CALB1 CD83 CD163 MRC1 BID ICAM3 IL1B COTL1 LGALS9 CEACAM1 PPARG CAV1 CD53 SMARCB1 GZMA MMP12 SPINK1 HDAC1 ANGPTL1 DUSP4 NRXN1 WNT10B IL11 CD69 CELSR1 EPHA3 LYN MIF KRT1 CD8A CD86 COL8A1 SAA1 HLA-DRA CLEC2B COL5A2 FGF1 ESAM EPHB3 BCL2 UPK3A ERBB3 CCR1 CYSTM1 SYK OAS3 ADGRD1 APP CXCL12 NR1H3 CXCR4 GNLY STMN1 IFITM3 TNFSF10 ADIRF KRT80 H4C3 B2M TPSB2 MMP14 EPCAM OSMR MAPK14 CD24 MAP1LC3B COL4A5 IL12A AQP3 ADGRA3 CCL11 HSP90AA1 IDO1 KIT HLA-E NPPC CXCL1 SELL WNT2 LGALS3 LTB WIF1 CCRL2 IL20 CDH5 ENG CRYAB MECOM EZR IRF3 ARTN SOX9 DDIT3 CLEC4E CSF1R STAT5A IFITM1 CDH1 FGF2 CALM2 CCL3L3 IGF2R TNFRSF21 SPARCL1 TNFSF13B CSF1 ACVR1 CD3G COL5A3 NLRC4 CCL20 KRT23 KLK3 FCER1G AZU1 ERBB2 COL6A3 HCAR2 RAMP2 DUSP5 TAP1 KITLG TAP2 JUN IL17RE RPL22 CXCL8 RARA XCL2 KRT13 IL1R2 S100A9 MSMB KRT14 TOP2A WNT7A DDR2 IFIH1 FZD4 CLOCK CCL18 ITGAE TACSTD2 FZD3 CSF3 NLRC5 EMP3 SFN SLC40A1 PTGES ALCAM IFNAR1 LEP MERTK IL10RB C1QB ENTPD1 LYZ IL17RA MX1 SCG5 CD3D HSP90AB1 FASLG THBS2 ANXA2 CD4 CLCF1 THBS1 PIGR FOS PRSS2 HLA-DQA1 C11orf96 FGFR1 PRF1 PTK2 FGR ACKR3 RIGI MMP3 CD58 COL9A2 BMP6 GSN EFNA1 HSPA1B PTPRC ITGA6 CXCL9 ACE2 LTBR COL9A3 CD48 PTGDS NRIP3 RPL21 HCST S100P JAG1 ADGRA2 PSCA AXL COL9A1 CD19 ABL2 ATG5 CX3CR1 EPOR LCN2 MST1R C1QA RXRA CRP KRT16 IL27RA IL22RA1 IGF1R KRT8 CD276 PDGFB RB1 FCGR3A DST VHL H2AZ1 SPRY4 FLT1 ADGRG3 CD63 FES RYK IFNGR2 COL5A1 VCAN ICAM1 ADM2 CCR7 WNT5A COL11A1 C1QC FZD1 GZMH IL15RA CEACAM6 EFNB2 MAML2 IL1RN CD34 CYP1B1 GPR183 NR3C1 CCL15 RELA COL6A2 RAC1 NOD2 GPX3 FZD6 IFNAR2 RORA CCL23 DNMT3A CXCL14 FABP5 RPL32 OXGR1 FFAR3 CNTFR PDGFRA ITGA1 TSHZ2 CD74 SNAI2 LPAR5 SOD1 KRT15 CASP8 HBA1 LGALS3BP AZGP1 HLA-DQB1 NFKBIA DUSP6 S100A2 PDGFRB TYK2 IL10RA MPO KRT6A ITGB4 CD80 PTGES2 RNF43 CLEC2D KRT19 CCL2 SERPINH1 COL15A1 ST6GAL1 GLUD1 BMPR1A PTHLH DNMT1 HLA-B SMAD4 RAMP1 ETV5 IL11RA MTOR SOX2 TYMS PCNA TIMP1 HMGB2 IL6 TLR1 TNFRSF19 CD55 IL12RB2 NFKB1 WNT3 CDKN3 ST6GALNAC3 BST1 KRT7 HLA-DRB5 VPREB3 TNFRSF11A PLA2R1 CDH11 ATF3 STAT3 YES1 CCL5 EFNB1 IFI27 INHBB ESR1 IL10 HSP90B1 HDAC11 KRT86 BCL2L1 RXRB SREBF1 DPP4 BMP2 GSTP1 EZH2 CD52 JAK1 PTGDR2 HDAC5 IL17A ATR S100A4 NR1H2 NLRP1 IL17B ITGA9 BMPR2 GPNMB HDAC3 EPHB4 COL4A2 BMP4 GDF9 SEC61G WNT5B LDLR NRG1 NOTCH3 CXCR2 ITGB5 RGS5 KRT4 ZFP36 TSLP RELT VTN FGF7 MZT2A CTSW IGF1 CD164 CTNNB1 HLA-DPB1 GDF10 RPL34 IL4R DUSP2 DHRS2 AHR CSK FFAR2 MKI67 TGFB1 ADGRF5 SLC2A1 PDGFA TIE1 BIRC5 FCGBP GADD45B FZD5 GDF15 REG1A PPARA CASR CALM3 S100A6 MAF EIF5A GPX1 SELENOP INHA KRT20 IL15 NOTCH1 CX3CL1 NPR3

Column: 42003_2025_8799_MOESM4_ESM.xlsx-Fig_3-Unnamed_63
Genes (685): EPHA3 PTHLH MPO AKT1 STMN1 HLA-DRB1 NLRC5 FZD5 LGALS3BP IGF2 PDCD1 CLEC12A GPNMB PPARG PTGES2 LUM KRT86 VWF VHL TNFRSF1B CD14 SAT1 PTTG1 IL1A BCL2 IL17RA COL9A2 ACTA2 HSD17B2 GZMK IFI27 PNOC NOTCH3 SOSTDC1 FLT3LG ICAM3 PCNA RPL34 CSF1 CXCL8 DUSP5 TNFRSF11B KRT20 MGP HDAC11 ITGB8 WNT9A MYC CHEK1 IER3 CSF2RB DUSP1 SIGIRR LY6D LTB SCGB3A1 STAT1 NR3C1 CDKN1A KLK3 CD58 ADGRE5 LTBR CASP8 MAML2 TYROBP IFNAR1 DST FZD7 C5AR2 TNFAIP6 DNMT1 FKBP11 TAP1 KDR OAS1 DDC GDF6 HLA-B COL12A1 LGALS3 HSP90B1 PDCD1LG2 CXCL9 HCAR2 LDLR IFNGR1 ADGRF5 CD48 RAC2 IL13RA1 TOP2A NFKB1 OAS3 IL10 STAT5A FCER1G HLA-DRA FPR1 OASL FFAR3 CD70 CD47 TNFRSF21 UPK3A INHBA CALM3 GNLY S100A2 COL17A1 IL1RN HCST TFEB ARF1 ST6GAL1 HBB ACE2 HSPA1A MMP3 CD63 ATG10 FGF2 BMPR1A FES TP53 PARP1 CD81 COL16A1 NRIP3 INHA CXCL2 ITGB1 RBPJ SFN ELANE RAC1 ADGRA3 SOD1 MMP2 IL16 GDF15 EPHB4 FGF9 FFAR2 CD59 CD2 ATR TAGLN TM4SF1 EPHB6 CST7 PIGR HSP90AB1 TNFSF9 SOX4 CYSTM1 NOTCH2 CSF3 ERBB2 RARG TNFRSF19 SEC23A BAX CXCL3 IFNA1 ANXA1 CCL15 XBP1 RGS1 LAG3 TLR4 HLA-DQB1 NTRK2 HMGB2 S100B S100P IL15RA PTGDS NPR3 LAMP2 CXCL1 GADD45B CCL21 CRIP1 IL1B TUBB4B KRT80 CHI3L1 IFNGR2 AQP3 ATG5 TEK TPSAB1 TNFRSF10D SREBF1 MMP10 PDGFC SLPI COL6A1 CD9 KRT1 COL5A3 LEFTY1 EPHB3 CCL5 TNFRSF12A TNFRSF18 KRT17 PSAP ITGA6 IL4R CCR5 FZD3 FZD4 COL18A1 TIMP1 LPAR5 BMP6 KITLG PTGES3 EFNB2 GSTP1 PDGFRA BMP4 NANOG TNFRSF10B RARRES2 JAG1 ENTPD1 DDR1 JAK2 TUBB TNFRSF1A SNAI2 AREG KRT14 GSN CSF2 MET FASLG CTSG FZD8 TSC22D1 LYN CD52 C11orf96 RPL21 VEGFC CTSW MAP1LC3B ITGAE CCR1 FGF18 COL6A3 RYK ADGRG6 CALM1 LCN2 CD3E CD68 IL15 EPHB2 BMP5 DLL1 TNFSF15 IL1R2 DUSP4 YES1 HSD3B2 NOSIP SPRY2 IRF3 DUSP6 S100A6 TNFSF12 WNT5B ATG12 H2AZ1 CCL2 DHRS2 TGFB3 ADIPOQ MAF IL17RE EGFR ICOSLG TNFSF4 RPL37 FYN CFD WNT7B CCL13 CALD1 JUN ITGA3 CDKN3 SQSTM1 TGFB1 NR1H2 DCN SMO MTOR ITGA1 ATF3 CRP THBS2 OXGR1 WNT3 PDGFB CFLAR ADGRG3 NPPC CCR7 CD5L BTK NGFR CCL3L3 COL1A2 CHGA JAK1 CALB1 IL34 HTT RPL32 IL17D CD83 GZMH AXL BMP3 KRT19 COL15A1 HDAC3 CLEC2B INS FOS AHR FABP5 JUNB CD164 ENG LYZ KRT4 EFNA1 RUNX3 QRFPR ERBB3 ETV4 MIF EIF5A BID NFKBIA MT2A DUSP2 PPARA CEACAM6 ANXA4 TYK2 B2M SYK SAA1 HLA-C ADGRL4 CLEC14A ITGA2 TLR5 IL18 HIF1A CDH1 CCL4 FGF12 CIITA COL6A2 CNTFR INSR CCL11 CLOCK FN1 SPRY4 IFNL3 VSIR CCL4L2 CRYAB CLDN4 BGN SOX9 EFNA4 ICAM1 MYL9 CXCR3 NDRG1 ADGRE2 RGS2 CASR CD24 RELT COL9A3 IL24 EFNB1 LEFTY2 IFITM3 IGF2R FZD6 EZH2 HDAC1 COL1A1 NOTCH1 TWIST1 IL6 TNFSF14 ATM ETS1 APOD PDGFA TOX BMP2 APP RAMP1 FGF1 EZR KRT18 AZU1 BECN1 CD69 ESR1 IL2RA IFNAR2 CD276 IL12B RXRA RPL22 SERPINA3 KRT5 MXRA8 CSHL1 CLEC2D ESAM IL17RB BST2 RNF43 CTNNB1 RGCC TIGIT COL4A2 GLUL HSPA1B IGFBP3 RB1 GPR183 HGF SAA2 OLFM4 MECOM SCG5 FCGR3A GAS6 CDH11 KRT24 SNAI1 MT1X PDGFRB IL12A PTPRC INHBB IL2RG COL3A1 KRT6B CALM2 FYB1 IL10RB ACVR1B IGF1R TPM1 SERPINB5 VEGFB IL1R1 COL5A2 PGF MX1 IFNB1 VEGFA EPCAM MZT2A ABL1 SOD2 KLRK1 CLEC7A MAPK14 COL11A1 WIF1 PPARD SLC2A1 CLCF1 C1QC FASN LGALS1 SST FGG ITGA9 HSP90AA1 TGFBR1 MMP12 COL27A1 IL6ST THBS1 RIGI ITGAV SELPLG EPHA2 SPOCK2 SPARCL1 FOXP3 ABL2 ITGAX SMAD3 IL17B GPBAR1 C1QB GDF9 ADIRF HILPDA ALCAM YBX3 CLEC4E CXCL14 TPM2 TNFSF10 HLA-DPA1 CD8A KRT7 CD4 RELA PTGDR2 IGFBP7 VIM CD80 COL4A1 HDAC4 SLC40A1 ITGB4 IL33 AR NOD2 SMAD2 CSK MMP14 CCL20 S100A9 COL5A1 KRT8 IL20RA MRC2 IL6R CXCL16 CD84 MST1R FLT1 HLA-E ITGA5 NR1H3 FGFR1 FFAR4 SMAD4 MAPK13 KLF2 LAIR1 ACTG2 S100A8 ITGB5 ST6GALNAC3 IL11 ARTN XCL1 TLR1 KRT6A DDR2 SERPINH1 EPOR IL3RA BMPR2 TGFBR2 TSHZ2 IL1RAP BCL2L1 MMP1 HLA-A CD55 ETV5 CSF2RA ARHGDIB CAV1 CCL3 RAMP2 KRT16 TCL1A BTG1 TYMS CD40 HLA-DQA1 ACVR1 HLA-DPB1 AHI1 TNFSF13B IL23A BMP1 SLC2A4 SOX2 ZFP36 S100A10 PTK2 ITGB6 RXRB HLA-DRB5 TPSB2 LMNA VPREB3 COTL1 FZD1 SRC CD274 CD209 GPER1 IL27RA IL11RA H4C3 RARA FOXF1 SMARCB1 CD44 CD53 CCND1 TNFRSF14 EMP3 S100A4 LIF SRGN CLEC4A KRT15 TLR8 HSPB1 IL32 PTPRCAP TNFRSF13B SPINK1 STAT3 EPHA4 DMBT1 PHLDA2 IFIH1 SEC61G DDIT3 KRT10 ANXA2 VCAN IFITM1 VEGFD SELENOP KRT6C MMP7 IGFBP5 POU5F1 GPX1 CD74 NPPB IGFBP6 COL8A1 AZGP1 CPA3 C1QA ITGB2 IL12RB2 CXCL10 RORA CCL18 VTN CXCR6 BBLN RARRES1 ANGPTL1 BAG3 FCRLA KRT13 KRAS LGALS9 IFNL2 PRSS2

Column: 42003_2025_8799_MOESM4_ESM.xlsx-Fig_3-Unnamed_68
Genes (807): CTSW HLA-B COL6A1 TNFRSF19 HLA-C FZD5 CD28 CD58 LTB UBE2C LGALS9 RGS1 FPR1 CSF1 CD44 WNT7B HMGN2 CALM1 AZU1 FFAR4 CXCL1 KRT6C HLA-DQA1 IL3RA CD70 CFD H2AZ1 APOD IFNL3 CYSTM1 JUNB HLA-DQB1 VHL RNF43 HCAR3 MAPK14 EPCAM GPBAR1 FN1 FFAR3 GDF9 VWF FZD4 FKBP11 MMP19 IL7 CXCL8 VTN TYROBP RGCC VCAN CXCL3 TNFSF10 HSP90B1 EPHB3 PDCD1LG2 ADIRF ACVR1 INHA IFNA1 NLRC4 CXCR5 STAT5B TAP2 ADGRA2 KRT80 CRIP1 HIF1A NLRP1 ACKR4 CCND1 VSIR OXGR1 PDCD1 CCL3 ITGB2 PPBP HDAC5 NFKBIA TGFB1 RARRES1 RPL22 IL18R1 JCHAIN LUM DNMT3A JAK1 MPO FZD7 ITGA3 SMO ENG EFNA4 CD36 CCL19 ITGAV CSF2RB CSF1R ITGB8 ITGAM SOX4 IL1A H4C3 IGFBP6 CLEC14A PPARD LY6D IL12RB1 FASLG CD34 ANGPTL1 MZB1 ADGRE5 LTBR CX3CL1 KLF2 CD55 ATG5 FLT3LG TNFRSF9 IL15 AR KIT RB1 TM4SF1 DDC SERPINA1 BGN CCL2 BTK CCR7 HPGDS COL4A1 HTT CLEC5A OASL LAMP2 TNFSF15 ACKR3 TWIST1 BAX BMP3 DHRS2 SEC61G CLCF1 EPHA2 ADIPOQ ACVR1B CXCL14 JUN LYZ GATA3 PDGFD CD63 CNTFR IL13RA1 AZGP1 LEFTY2 NOSIP BBLN HLA-DRB1 DNMT1 FZD1 MZT2A HBA1 IGFBP3 KLRK1 COL16A1 PTHLH IL17A C1QA ATM MT2A MAML2 IFNAR1 COL17A1 ADGRF3 NANOG KRT1 SLC40A1 YES1 GADD45B PTGIS TNFSF9 RARRES2 CD4 COL8A1 TSHZ2 CXCR6 ST6GAL1 TNFRSF13B WNT7A FZD8 COL4A2 GDF15 NFKB1 MS4A1 IER3 HDAC3 SPOCK2 FAS CD274 PTGDS SREBF1 PHLDA2 RARG CD86 CIITA GPNMB OXER1 CRP EPHA7 PTGDR2 CLOCK ACTA2 CUZD1 RORA CD5L IFITM3 FGF1 IL10RA KRT18 ETS1 COL5A3 EIF5A HSPA1B CCL13 DDR1 RPL34 IL22RA1 ACVRL1 TWIST2 KRAS RAC1 MMP2 IDO1 CXCL2 CD19 COL12A1 OAS1 SNAI1 ITGA1 IL23A KRT8 KRT7 CEACAM1 BST2 IFNAR2 SEC23A LEFTY1 KRT86 NR1H2 HLA-A IL1B IL20 S100A10 TP53 TNFSF4 GCG EPHB4 HCST ANXA2 TLR2 FGF18 CD3D CD59 GZMB SAA2 BCL2 TNF MYL9 CD8A KRT10 SMAD3 CLEC4A ELANE COL9A2 CD24 ADGRF1 AHI1 MMP7 KRT20 TSLP COL27A1 COL9A1 CAMP BIRC5 PTK6 RUNX3 IL11 HBB IL2RG EPHA3 TYK2 SNAI2 TIE1 TNFRSF11B TOP2A ATF3 KRT6A MST1R CLEC2B CD209 PTGS1 CDKN3 STAT4 CCL26 SMAD4 CCRL2 G6PD SAA1 DCN CLEC7A IL10 SOD2 IFNGR2 TBX21 ANXA1 TUBB4B STAT5A ICAM3 TNFRSF12A XCL1 LAIR1 IRF3 CD164 CCL21 ARTN CELSR1 IL17RA NOTCH1 LGALS3 KLRB1 TNFRSF1B CD52 TLR5 TLR4 DDIT3 KRT6B MMP3 SIGIRR TPM1 ETV4 FCGR3A ADGRF5 COL11A1 ESR1 COL1A1 TOX CRYAB IL10RB HLA-DRA MRC2 FGF12 FES IL12A TEK CTSG CCR5 HLA-DRB5 IL27RA SCGB3A1 IL24 EPOR CCL23 TAP1 IL17RB FABP5 BMPR1A GAS6 ITGB1 ATG10 IL4R WNT10B OLFM4 REG1A FCRLA IGF2 IL1RAP INHBA JAG1 TGFB3 CYP1B1 GZMK CCL15 C11orf96 NOTCH3 CSF2 SLC2A4 TLR1 PLA2R1 CALM3 VIM XCL2 CLEC12A EGFR ACVR2A ITGAX TNFSF12 RBPJ ATR RELA CD37 PDGFB S100B EFNB1 RPL21 NPPC COL5A1 HDAC1 OAS3 IGFBP5 SPARCL1 APP ADGRA3 TNFRSF21 CD53 IL32 MAPK13 C5AR2 FGF2 TNFRSF18 UPK3A FYN MET PRSS2 AREG FOS VCAM1 HLA-E MMP12 CD14 DUSP6 RPS4Y1 SPINK1 TNFSF13B KRT17 WIF1 BMP7 EZH2 SELENOP BCL2L1 TLR3 ST6GALNAC3 MMP14 COL1A2 NPPB ETV5 CASR GLUL P2RY12 PPARG CD81 FYB1 IL1RN ACE2 IL6 COL18A1 DUSP5 PDGFRA TNFRSF1A CD3E SQSTM1 POU5F1 TNFRSF10B SELPLG SOD1 KRT24 IL33 ESAM IFNL2 CSF3 TGFBR2 GLUD1 TPSAB1 CHI3L1 SMARCB1 CPA3 THBS1 FOXP3 DUSP4 DDR2 SPRY2 SCG5 EFNB2 ICOSLG S100A2 HDAC4 CST7 CXCR4 LEP CCL3L3 KRT23 FLT1 PPARA HGF SOX2 CCL5 COL6A2 NR3C1 WNT9A RGS2 CEACAM6 GZMH YBX3 RARB OAS2 TYMS CD9 WNT5A CALB1 TACSTD2 IFIT1 WNT2 IL15RA ITGA9 CHEK1 CD40 HLA-DPA1 MAF AKT1 ABL1 EPHB2 CXCL5 SRC ARF1 TLR8 AXL PDGFA GPR183 NDRG1 KRT5 FASN PTGES2 ICAM2 COL6A3 CD74 EPHB6 S100A8 MAP1LC3B IL6ST GSN ADGRB2 BMP5 RAC2 MECOM TGFBR1 CALM2 IGF1 ITGA5 CCL18 TNFRSF17 HSP90AA1 FFAR2 COL5A2 TIMP1 CD40LG MTOR ITGA2 IL11RA PTGES3 FGF9 SPRY4 COTL1 LYN CD276 ADGRL4 MYC GPX1 NOD2 S100A6 CLEC2D VPREB3 AQP3 HSPA1A ADGRG3 ADGRD1 MGP PNOC LIF ITGB4 ADGRB3 TNFRSF11A DPP4 STAT3 AHR IFITM1 PF4 TIGIT IRF4 IFIH1 HLA-DPB1 NKG7 C1QC COL15A1 LPAR5 OSMR IL1R1 TNFRSF4 S100A4 TPSB2 CDH11 TGFB2 SYK C1QB SERPINH1 ITGA6 RGS5 ACTG2 PROK2 CHEK2 WNT3 CXCL10 PIGR ITGB5 TCL1A PDGFRB SLPI PECAM1 WNT11 CXCL9 LMNA PTGES ZFP36 RXRA ADM2 STAT1 KRT4 HDAC11 RELT CXCR3 CD83 IGF2R GZMA MXRA8 HSD3B2 ADGRL1 PTGS2 PSAP S100P CXCR2 RIGI ADGRG1 VEGFA IGFBP7 NR1H3 RAMP2 BTG1 TNFAIP6 FGFR1 APOA1 CD27 EFNA5 TSC22D1 INSR EZR RARA BAG3 EPHA4 GPER1 IL20RA SPP1 VEGFC FOXF1 NOTCH2 CLEC10A BMP2 DUSP2 MT1X CDKN1A KITLG FGG ICAM1 RXRB MX1 DUSP1 TPM2 KDR NRIP3 NPR3 THBS2 COL3A1 RAMP3 MMP1 VEGFD TAGLN IFNGR1 VEGFB CFLAR IFI27 CSHL1 GSTP1 MIF NRXN1 LGALS3BP XBP1 HSPB1 PDGFC CCL20 TFEB EMP3 CSK LGALS1 COL9A3 IL17D CD68 MKI67 MMP10 B2M CD48 ANXA4 BRCA1 HSD17B2 DST CD2 OSM TXK CD84 ITGAE FGF13 ABL2 COL14A1 RPL37 INHBB TNFSF14 MMP16 SERPINB5 IL18 QRFPR LAMP3 CD80 IL16 IGF1R IL34 JAK2 CTNNB1 CD163 STAT6 BECN1 SFN SERPINA3 MRC1 KRT13 DLL1 BID IL17B GNLY SMAD2 SAT1 FZD3 SRGN IL6R PARP1 RYK ERBB2 BMP1 CIDEA CLDN4 TUBB CXCL12 ADGRE2 KRT16 CD47 FCER1G SLC2A1 CCL11 ENTPD1 LAG3 NPR2 CSF2RA CASP3 FGFR3 FGF7 KRT14 IL2RA ATG12 CD3G S100A9 CD69 CXCL16 PTPRC KRT15 KRT19 MMP8 WNT5B BMPR2 GDF6 TNFRSF10D IL12RB2 KLK3 IL17RE ARHGDIB HILPDA NLRC5 GPX3 AGR2 ALCAM CAV1 CCR1 RAMP1 IL12B STMN1 ADGRG6 SOSTDC1 CLU ERBB3 CALD1
